Paper: PMC4344498
Gene lists read by software from the paper's tables and supplementary files (Rummagene). Names were converted to human gene symbols, whatever the organism studied; row order is not kept.

Column: gkv047.nxml--Gene_name
Caption: Nucleotide synthesis is regulated by several critical transcription factors (cf. Table **1**)  Genes and enzymes involved in nucleotide biosynthesis1. PurinesPRPSPPATGARTPFASPAICSADSLATICIMPDH1GMPSADSSAK1NME2. PyrimidinesCAD, trifunctionalDHODHUMPSCTPS3. ribose/PPPG6PDH6PDPGDRPIARPETALDO1TKT4. Feeder pathwaysGOT1GOT2GLUD1PHGDHPSAT1PSPHSHMT1SHMT2TYMSDHFRMTHFD1RRM1RRM2
Genes (13): DHFR GLUD1 GOT1 GOT2 MTHFD1 PHGDH PSAT1 PSPH RRM1 RRM2 SHMT1 SHMT2 TYMS
